Paper: PMC7081708 (part 1 of 2)
Gene lists read by software from the paper's tables and supplementary files (Rummagene). Names were converted to human gene symbols, whatever the organism studied; row order is not kept.

Column: 13148_2020_836_MOESM1_ESM.xlsx-Table_S2-Unnamed_11
Caption: eighteen men (n = 36 samples) with either moderate or high-grade prostate cancer (Fig. **1**)  Additional File 1. Supplementary Tables S1, S2, S3, S4, S5, S6
Genes (1151): ABCB1 ABCB4 ABCC3 ABCC8 ABHD12B ABHD5 ABLIM2 ABLIM3 ABR ABTB2 ACACB ACADL ACKR3 ACOX1 ACRV1 ACTC1 ACTN1 ACTN2 ACVRL1 ADAM12 ADAMDEC1 ADAMTS14 ADAMTS2 ADAMTS8 ADAMTSL3 ADARB1 ADCY2 ADCY4 ADCY5 ADGRF1 ADGRL2 ADH1B ADPRHL1 ADRA1D AFF3 AGAP1 AGO2 AGRN AHNAK AK1 AK5 AK7 AKAP13 AKNA ALCAM ALDH4A1 ALDH6A1 ALLC ALOX5AP ALPK3 ALPL AMOTL1 AMPD2 AMZ1 ANGPT1 ANK1 ANK3 ANKH ANKRD11 ANKRD28 ANKRD44 ANLN ANP32B ANTXR2 ANXA6 AOC3 AOPEP AP1AR APAF1 APBA1 APBB2 APOBEC4 APOH APPL2 AQP2 AR ARAP3 ARC ARFGAP1 ARHGAP26 ARHGAP27 ARHGAP28 ARHGAP42 ARHGEF10 ARHGEF28 ARID1B ARID5B ARL4C ARL6IP6 ARMC7 ASB2 ASIC1 ASIC4 ASL ASTN2 ATF3 ATF7 ATG2B ATG7 ATL1 ATOH8 ATP11A ATP2C1 ATP2C2 ATP6V0D1 ATP6V1G3 ATP9B ATXN7L1 AUTS2 B4GALNT1 BACH2 BANF2 BANP BBS9 BCAR3 BCAS1 BCL11A BCOR BCR BEND5 BHLHE23 BICD1 BIN1 BMERB1 BMF BMP5 BMPER BMPR1B BMX BNIP3 BNIP3L BNIP5 BOC BORCS5 BRD7 BRSK2 BTAF1 BTBD3 BUB1B C14orf180 C19orf47 C1QL1 C1QTNF1 C1QTNF2 C1QTNF5 C1QTNF6 C1QTNF7 C1S C1orf53 C20orf203 C6orf163 C9orf152 CA1 CA4 CACNA1D CACNG4 CALM2 CAMK4 CAMKK1 CAMKMT CAPN10 CAPZA3 CARMIL1 CASZ1 CBFA2T3 CCBE1 CCDC13 CCDC136 CCDC149 CCDC40 CCDC68 CCL1 CCN5 CCND3 CCNE2 CCNY CD109 CD226 CD276 CD300A CD37 CD79B CD80 CD82 CDC42EP3 CDC42EP4 CDCP1 CDH13 CDH23 CDH26 CDIN1 CDK14 CDK15 CDK18 CDKN1B CDKN1C CDKN2B CDRT4 CEBPG CELSR1 CFAP300 CH25H CHCHD6 CHD2 CHI3L2 CHKA CHRM5 CHRNA6 CHST15 CIB4 CIBAR1 CIBAR2 CKM CLCA1 CLCF1 CLCN4 CLDN14 CLK3 CLMN CLU CMIP CMTM2 CMTM7 CNGB1 CNOT6L COBL COBLL1 COG2 COL12A1 COL14A1 COL18A1 COL20A1 COL23A1 COL27A1 COL2A1 COL5A1 COL5A3 COLEC10 COLEC11 COLQ COMMD10 COMP COMT COPS3 COPS5 COPS8 CORO6 CPN1 CPNE5 CRACD CRB1 CREBZF CREM CRTC1 CRTC3 CRYAB CRYM CTBP2 CTDSP2 CTDSPL CTDSPL2 CTIF CTNNBIP1 CTNNBL1 CTRL CTTNBP2 CUL4A CUX1 CXCR4 CYLD CYP26B1 CYP27C1 CYP3A4 CYRIA DAAM1 DAB2 DACT1 DACT2 DCAF13 DCAKD DCHS2 DCP2 DCST1 DDI2 DDIT4 DDR1 DEGS2 DENND1A DENND2A DENND2B DENND5A DGKE DGKI DHRS7B DHX15 DIAPH3 DICER1 DIP2C DIPK1C DIPK2A DISC1 DIXDC1 DLX5 DNAH3 DNAJB12 DNASE2B DNMT3A DOCK1 DOCK10 DOCK11 DOCK5 DOCK9 DPPA3 DPYS DPYSL3 DRC9 DUSP2 DUSP8 DYNC1I1 DYSF EAF2 EBF2 EBF3 ECE1 ECHDC3 EDNRB EFCAB8 EFNB1 EGFLAM EGFR EGLN3 EGR3 EIF3H EIF4G3 ELAPOR1 ELK3 ELN EMCN EML1 ENDOU ENTPD2 EPB41L4A EPDR1 EPHA1 EPHB1 EPHX3 EPN1 EPS15 EPS15L1 ERC1 ERC2 ERCC5 ERICH1 ERMN ERP44 ERRFI1 ESR1 ETNPPL ETS1 ETS2 ETV1 EVA1A EVPL EVX2 EXOC4 F3 FAM110B FAM120B FAM13C FAM170B FAM171A1 FAM178B FAM186B FAM20C FAM216B FAM240C FAM43A FAM47E FAM53A FAR2 FAT1 FAT4 FBLN2 FBXW11 FBXW8 FCHO1 FDFT1 FERMT2 FEZ1 FGF12 FGFBP1 FGGY FLI1 FLT1 FMN2 FMNL2 FNIP2 FOXC1 FOXD2 FOXF1 FOXF2 FOXJ3 FOXK1 FOXL1 FOXL2NB FOXN3 FOXO6 FOXP1 FREM1 FRK FRMD4A FRMD4B FRMD6 FSIP1 FST FTCD FUT8 FYCO1 GABRE GAL3ST4 GALNT12 GALNT2 GALNT7 GALNTL6 GARNL3 GAS7 GATA2 GATA6 GATAD2A GATB GBP6 GCK GDF6 GDF7 GFOD1 GGT1 GIGYF2 GLDN GLI3 GLIS3 GNA12 GNAQ GNAZ GNG5 GP1BB GPD1 GPER1 GPM6B GPR137B GPR143 GPR155 GPR157 GPR162 GPR34 GPSM1 GPSM2 GRAMD1B GRAMD2A GRHL1 GRHL2 GRID1 GRK3 GSC GSE1 GSG1 HACD3 HAPLN1 HDAC4 HDAC7 HDAC9 HDC HELZ2 HEY1 HHAT HHIPL1 HIP1R HIPK1 HIVEP2 HIVEP3 HK2 HLCS HLX HNRNPM HOPX HOXB1 HOXB3 HOXB6 HOXB7 HOXC4 HOXC8 HOXD13 HOXD4 HOXD8 HPCAL1 HPCAL4 HPGDS HRH2 HSPB3 HSPH1 HTR1F ICAM2 ID1 ID3 IDO2 IFI27 IFI35 IFT122 IFT70A IGDCC3 IGF1R IGF2BP2 IGSF21 IGSF8 IKZF2 IL11RA IL18 IL1R1 IL6 IL9 INPP5A INSR INSYN1 INSYN2A IP6K2 IPO11 IQCE IQCJ IQSEC2 IREB2 IRF8 ITGA11 ITGA9 ITGB1 ITGB5 ITM2C ITPKB ITPR1 ITPR2 ITSN1 JAK1 JAKMIP2 JAM3 JPH4 KAT7 KAZN KCND3 KCNF1 KCNH3 KCNJ4 KCNMA1 KCNN3 KCNQ1 KCNU1 KCTD12 KCTD15 KCTD6 KDM5A KIAA0232 KIAA0513 KIAA1614 KIAA1755 KIF13B KIF16B KIF26B KLB KLHL29 KLRD1 KRT20 KRTAP9-6 KY KYAT1 LAMA3 LAMB4 LAMP5 LARGE1 LAYN LBP LCN12 LDB3 LECT2 LGALSL LHFPL2 LHPP LHX2 LIMS2 LINS1 LIPC LMAN1L LMBR1 LMO7 LOC124900286 LOC400499 LPAR2 LPCAT1 LPP LRMDA LRRC17 LRRFIP1 LRTM2 LSS LTBP1 LTC4S LUM LYRM4 LYVE1 MAB21L1 MACC1 MAD1L1 MAF MAGI1 MAP3K4 MAP3K7CL MAP4K4 MAP6 MAPK1 MAPK10 MAPK13 MAPK7 MAPKBP1 MARCHF3 MARK4 MARVELD2 MARVELD3 MASP1 MAST2 MAST4 MB21D2 MBNL3 MCC MCF2L MCUB MED13L MEF2A METTL16 MFAP2 MFAP4 MGAT5B MGLL MGST1 MICAL1 MLH3 MME MMP13 MMP24 MOGAT2 MORC2 MOV10L1 MOXD1 MRFAP1 MROH1 MRTFB MSI2 MSLN MSX1 MTARC1 MTCL1 MTCL2 MTHFD1L MTHFR MTMR1 MTMR7 MTSS1 MTURN MTUS2 MVK MYLK MYLK3 MYO10 MYOC NAV2 NAV3 NCKIPSD NCOA2 NCOR2 NEDD4L NEU4 NFASC NFATC1 NFE2L2 NFIA NFIB NFIC NHERF1 NHLRC2 NHSL1 NIBAN2 NINL NIPAL3 NKX3-2 NLK NLN NLRC5 NODAL NOL4L NPFFR1 NPRL3 NREP NRG2 NRP2 NSD2 NSD3 NSG1 NT5DC2 NT5DC3 NT5DC4 NT5M NTN1 NTN4 NTNG2 NTRK3 NUAK1 NUCB2 NUP93 NYAP1 OGN OLFML2A OR1I1 OSBPL11 OSBPL3 OSR2 OXCT1 OXR1 P3H2 PACSIN2 PALM PAPPA2 PARD3B PARN PARVA PARVB PAX9 PBX1 PCBP3 PCCA PCMTD1 PCNX2 PCSK9 PDE4B PDE4D PDE4DIP PDE9A PDIA5 PDLIM3 PDZRN3 PELP1 PEPD PEX11A PEX11G PEX5L PGAP2 PGC PGS1 PHACTR2 PHF19 PHGDH PI16 PID1 PIEZO2 PIK3C2B PIP4K2A PIP5K1B PKIG PKNOX1 PKNOX2 PLAT PLCB1 PLCD1 PLCD4 PLCG2 PLCH2 PLEKHD1 PLIN1 PLXNA2 PLXNB3 PMEPA1 PNMT PNPLA7 POC1B PODXL POLD3 POMT2 POU4F1 POU5F1B PPARG PPFIA1 PPM1L PPP1R13L PPP1R1B PPP2R5C PRDM11 PRDM5 PRELP PRICKLE2 PRKACB PRKAG2 PRKAR2B PRKCH PRKD1 PRLR PRMT2IP PROK1 PROM1 PROSER2 PROX1 PRR16 PRR5 PRUNE2 PRXL2A PTDSS1 PTGES PTHLH PTK2B PTK7 PTPN14 PTPRB PTPRC PTPRE PTPRM PUM1 PUS7 PVALEF PXDN PYROXD2 QTGAL QTMAN RAB11FIP1 RAB11FIP2 RAB20 RAB27A RAB40C RADIL RALGAPA2 RAPGEF1 RAPGEF4 RARA RARRES1 RASEF RASGRP2 RASSF4 RASSF8 RBFOX3 RBM17 RBMS3 RBPJ RCAN2 RCSD1 REELD1 RELL1 RERE RFTN1 RFX3 RGL3 RGMB RGN RGS12 RGS13 RGS8 RHBDL3 RHOBTB3 RHOH RIC8B RIOX2 RIPK4 RIPOR3 RLIG1 RLN3 RNF112 RNF144A RNF150 RORC RPAP3 RPH3AL RPL29 RPTOR RRAGD RRM2 RSPO1 RTKN RTP4 RUFY4 RUVBL1 RXFP1 S100A6 S100B S1PR5 SAMD12 SAMD14 SATB1 SBSPON SCARB1 SCHIP1 SCN7A SCOC SCRIB SDC1 SDC2 SDCCAG8 SDK1 SECISBP2 SECTM1 SELENOK SEMA4B SEMA6A SEPTIN9 SERPINF2 SF3B5 SFRP1 SGIP1 SGK1 SGMS2 SH2D4A SH3BP2 SH3BP4 SH3BP5 SHANK2 SHLD1 SHROOM2 SIDT1 SIPA1L1 SIX6 SKI SLA SLC10A2 SLC10A6 SLC11A2 SLC12A2 SLC12A7 SLC12A8 SLC14A1 SLC16A3 SLC17A7 SLC1A2 SLC1A3 SLC1A5 SLC22A11 SLC22A3 SLC24A1 SLC25A36 SLC2A9 SLC30A3 SLC35G2 SLC36A2 SLC37A3 SLC37A4 SLC38A10 SLC38A5 SLC39A13 SLC39A4 SLC39A8 SLC3A1 SLC3A2 SLC44A4 SLC5A10 SLC6A6 SLC7A1 SLCO3A1 SLIT3 SLITRK5 SMAD6 SMAD7 SMARCE1 SMCO4 SMG9 SMIM1 SMKR1 SMOC2 SMOX SMYD3 SNAPC3 SNCAIP SND1 SNTB1 SNTG2 SNX25 SOD3 SORT1 SOX5 SPATA18 SPEG SPIDR SPIRE1 SPON2 SPRED2 SPSB1 SPTBN4 SRGAP3 SSBP3 ST3GAL1 ST3GAL4 STAG1 STARD3 STARD5 STARD8 STK10 STK3 STON1 STRADA STUM STX16 STXBP1 SYN3 SYNDIG1L SYNE2 SYNE3 SYNPO SYTL3 TACC1 TAMALIN TANC1 TANC2 TANK TBC1D1 TBC1D16 TBCD TBL1X TBX1 TBX18 TBX2 TBX3 TBX4 TCAP TCF12 TCF15 TCF7L1 TDRP TEAD1 TENM3 TESC TFAM TFEB TFPI TFR2 TGM2 THADA THAP4 TIAM1 TIAM2 TIPARP TJP2 TKTL1 TLE3 TM2D3 TM6SF2 TMEM100 TMEM106C TMEM131L TMEM132B TMEM178A TMEM200B TMEM212 TMEM259 TMOD1 TNFAIP8 TNFRSF19 TNFRSF21 TNFRSF8 TNIK TNKS TNNT2 TNS1 TNS3 TOLLIP TOMM34 TOP6BL TOX2 TPD52 TPRG1 TRABD TRAPPC9 TRDMT1 TRIM29 TRIM8 TRIO TRIP6 TRPA1 TRPM4 TRPS1 TSNARE1 TSPAN18 TSPAN33 TSPAN4 TSPAN9 TTC19 TTC27 TTI1 TTLL11 TUBB2B TUBGCP3 TXNRD1 UBASH3B UBE3B UBE3C ULK1 UPF1 UPK3A USH2A USP2 USP54 UVRAG VASH2 VAV2 VAX2 VCAN VCL VGLL4 VPS13C VPS35L VPS51 VSIR VWA1 VWA5B1 VXN WARS1 WDR20 WEE1 WNK1 WNT3 WNT5A WT1 XXYLT1 XYLT1 ZBED2 ZBTB16 ZC3H12D ZC3H18 ZC3H3 ZCCHC2 ZCCHC24 ZCWPW1 ZEB2 ZFAT ZFHX3 ZFP42 ZFPM2 ZMIZ1 ZNF185 ZNF385B ZNF395 ZNF521 ZNF536 ZNF608 ZNF621 ZNF664 ZNF703 ZNF704 ZNF746 ZNF750 ZNFX1 ZNRF1 ZNRF3 ZRANB3

Column: 13148_2020_836_MOESM1_ESM.xlsx-Table_S2-Unnamed_12
Caption: eighteen men (n = 36 samples) with either moderate or high-grade prostate cancer (Fig. **1**)  Additional File 1. Supplementary Tables S1, S2, S3, S4, S5, S6
Genes (1154): ABCB1 ABCB4 ABCC3 ABCC8 ABHD12B ABHD5 ABLIM2 ABLIM3 ABR ABTB2 ACACA ACACB ACADL ACKR3 ACOX1 ACRV1 ACTC1 ACTN1 ACTN2 ACVRL1 ADAM12 ADAMDEC1 ADAMTS14 ADAMTS2 ADAMTS8 ADAMTSL3 ADARB1 ADCY2 ADCY4 ADCY5 ADGRF1 ADGRL2 ADH1B ADPRHL1 ADRA1D AFF3 AGAP1 AGO2 AGRN AHNAK AK1 AK5 AK7 AKAP13 AKNA ALCAM ALDH4A1 ALDH6A1 ALLC ALOX5AP ALPK3 ALPL AMOTL1 AMPD2 AMZ1 ANGPT1 ANK1 ANK3 ANKH ANKRD11 ANKRD28 ANKRD44 ANLN ANP32B ANTXR2 ANXA6 AOC3 AOPEP AP1AR APAF1 APBA1 APBB2 APOBEC4 APOH APPL2 AQP2 AR ARAP3 ARC ARFGAP1 ARHGAP26 ARHGAP27 ARHGAP28 ARHGAP42 ARHGEF10 ARHGEF28 ARID1B ARID5B ARL4C ARL6IP6 ARMC7 ASB2 ASIC1 ASIC4 ASL ASTN2 ATF3 ATF7 ATG2B ATG7 ATL1 ATOH8 ATP11A ATP2C1 ATP2C2 ATP6V0D1 ATP6V1G3 ATP9B ATXN7L1 AUTS2 B4GALNT1 BACH2 BANF2 BANP BBS9 BCAR3 BCAS1 BCL11A BCOR BCR BEND5 BHLHE23 BICD1 BIN1 BMERB1 BMF BMP5 BMPER BMPR1B BMX BNIP3 BNIP3L BNIP5 BOC BORCS5 BRD7 BRSK2 BTAF1 BTBD3 BUB1B C14orf180 C19orf47 C1QL1 C1QTNF1 C1QTNF2 C1QTNF5 C1QTNF6 C1QTNF7 C1S C1orf53 C20orf203 C6orf163 C9orf152 CA1 CA4 CABIN1 CACNA1D CACNG4 CALM2 CAMK4 CAMKK1 CAMKMT CAPN10 CAPZA3 CARMIL1 CASZ1 CBFA2T3 CCBE1 CCDC13 CCDC136 CCDC149 CCDC40 CCDC68 CCL1 CCN5 CCND3 CCNE2 CCNY CD109 CD226 CD276 CD300A CD37 CD79B CD80 CD82 CDC42EP3 CDC42EP4 CDCP1 CDH13 CDH23 CDH26 CDIN1 CDK14 CDK15 CDK18 CDKN1B CDKN1C CDKN2B CDRT4 CEBPG CELSR1 CFAP300 CH25H CHCHD6 CHD2 CHI3L2 CHKA CHRM5 CHRNA6 CHST15 CIB4 CIBAR1 CIBAR2 CKM CLCA1 CLCF1 CLCN4 CLDN14 CLK3 CLMN CLU CMIP CMTM2 CMTM7 CNGB1 CNOT6L COBL COBLL1 COG2 COL12A1 COL14A1 COL18A1 COL20A1 COL23A1 COL27A1 COL2A1 COL5A1 COL5A3 COLEC10 COLEC11 COLQ COMMD10 COMP COMT COPS3 COPS5 COPS8 CORO6 CPN1 CPNE5 CRACD CRB1 CREBZF CREM CRTC1 CRTC3 CRYAB CRYM CTBP2 CTDSP2 CTDSPL CTDSPL2 CTIF CTNNBIP1 CTNNBL1 CTRL CTTNBP2 CUL4A CUX1 CXCR4 CYLD CYP26B1 CYP27C1 CYP3A4 CYRIA DAAM1 DAB2 DACT1 DACT2 DCAF13 DCAKD DCHS2 DCP2 DCST1 DDI2 DDIT4 DDR1 DEGS2 DENND1A DENND2A DENND2B DENND5A DGKE DGKI DHRS7B DHX15 DIAPH3 DICER1 DIP2C DIPK1C DIPK2A DISC1 DIXDC1 DLX5 DNAH3 DNAJB12 DNASE2B DNMT3A DOCK1 DOCK10 DOCK11 DOCK5 DOCK9 DPPA3 DPYS DPYSL3 DRC9 DUSP2 DUSP8 DYNC1I1 DYSF EAF2 EBF2 EBF3 ECE1 ECHDC3 EDNRB EFCAB8 EFNB1 EGFLAM EGFR EGLN3 EGR3 EIF3H EIF4G3 ELAPOR1 ELK3 ELN EMCN EML1 ENDOU ENTPD2 EPB41L4A EPDR1 EPHA1 EPHB1 EPHX3 EPN1 EPPK1 EPS15 EPS15L1 ERC1 ERC2 ERCC5 ERICH1 ERMN ERP44 ERRFI1 ESR1 ETNPPL ETS1 ETS2 ETV1 EVA1A EVPL EVX2 EXOC4 F3 FAM110B FAM120B FAM13C FAM170B FAM171A1 FAM178B FAM186B FAM20C FAM216B FAM43A FAM47E FAM53A FAR2 FAT1 FAT4 FBLN2 FBXW11 FBXW8 FCHO1 FDFT1 FERMT2 FEZ1 FGF12 FGFBP1 FGGY FLI1 FLT1 FMN2 FMNL2 FNIP2 FOXC1 FOXD2 FOXF1 FOXF2 FOXJ3 FOXK1 FOXL1 FOXL2NB FOXN3 FOXO6 FOXP1 FREM1 FRK FRMD4A FRMD4B FRMD6 FSIP1 FST FTCD FUT8 FYCO1 GABRE GAL3ST4 GALNT12 GALNT2 GALNT7 GALNTL6 GARNL3 GAS7 GATA2 GATA6 GATAD2A GATB GBP6 GCK GDF2 GDF6 GDF7 GFOD1 GGT1 GIGYF2 GLDN GLI3 GLIS3 GNA12 GNAQ GNAZ GNG5 GP1BB GPD1 GPER1 GPM6B GPR137B GPR143 GPR155 GPR157 GPR162 GPR34 GPSM1 GPSM2 GRAMD1B GRAMD2A GRHL1 GRHL2 GRID1 GRK3 GSC GSE1 GSG1 HACD3 HAPLN1 HDAC4 HDAC7 HDAC9 HDC HELZ2 HEY1 HHAT HHIPL1 HIP1R HIPK1 HIVEP2 HIVEP3 HK2 HLCS HLX HNRNPM HOPX HOXB1 HOXB3 HOXB6 HOXB7 HOXC4 HOXC8 HOXD13 HOXD4 HOXD8 HPCAL1 HPCAL4 HPGDS HRH2 HSPB3 HSPH1 HTR1F ICAM2 ID1 ID3 IDO2 IFI27 IFI35 IFT122 IFT70A IGDCC3 IGF1R IGF2BP2 IGSF21 IGSF8 IKZF2 IL11RA IL18 IL1R1 IL6 IL9 INPP5A INSR INSYN1 INSYN2A IP6K2 IPO11 IQCE IQCJ IQCJ-SCHIP1 IQSEC2 IREB2 IRF8 ITGA11 ITGA9 ITGB1 ITGB5 ITM2C ITPKB ITPR1 ITPR2 ITSN1 JAK1 JAKMIP2 JAM3 JPH4 KAT7 KAZN KCND3 KCNF1 KCNH3 KCNJ4 KCNMA1 KCNN3 KCNQ1 KCNU1 KCTD12 KCTD15 KCTD6 KDM5A KIAA0232 KIAA0513 KIAA1614 KIAA1755 KIF13B KIF16B KIF26B KLB KLHL29 KLRD1 KRT20 KRTAP9-6 KY KYAT1 LAMA3 LAMB4 LAMP5 LARGE1 LAYN LBP LCN12 LDB3 LECT2 LGALSL LHFPL2 LHPP LHX2 LIMS2 LINS1 LIPC LMAN1L LMBR1 LMO7 LPAR2 LPCAT1 LPP LRMDA LRRC17 LRRFIP1 LRTM2 LSS LTBP1 LTC4S LUM LYRM4 LYVE1 MAB21L1 MACC1 MAD1L1 MAF MAGI1 MAP3K4 MAP3K7CL MAP4K4 MAP6 MAPK1 MAPK10 MAPK13 MAPK7 MAPKBP1 MARK4 MARVELD2 MARVELD3 MASP1 MAST2 MAST4 MB21D2 MBNL3 MCC MCF2L MCUB MED13L MEF2A METTL16 MFAP2 MFAP4 MGAT5B MGLL MGST1 MICAL1 MICAL2 MLH3 MME MMP13 MMP24 MOGAT2 MORC2 MOV10L1 MOXD1 MRFAP1 MROH1 MRTFB MSI2 MSLN MSX1 MTCL1 MTCL2 MTHFD1L MTHFR MTMR1 MTMR7 MTSS1 MTURN MTUS2 MVK MYLK MYLK3 MYO10 MYOC NAV2 NAV3 NCKIPSD NCOA2 NCOR2 NEDD4L NEU4 NFASC NFATC1 NFE2L2 NFIA NFIB NFIC NHERF1 NHLRC2 NHSL1 NIBAN2 NINL NIPAL3 NKX3-2 NLK NLN NLRC5 NODAL NOL4L NPEPL1 NPFFR1 NPRL3 NREP NRG2 NRP2 NSD2 NSD3 NSG1 NT5DC2 NT5DC3 NT5DC4 NT5M NTN1 NTN4 NTNG2 NTRK3 NUAK1 NUCB2 NUP93 NYAP1 OGN OLFML2A OR1I1 OSBPL11 OSBPL3 OSR2 OXCT1 OXR1 P3H2 PACSIN2 PALM PAPPA2 PARD3B PARN PARVA PARVB PAX9 PBX1 PCBP3 PCCA PCMTD1 PCNX2 PCSK9 PDE4B PDE4D PDE4DIP PDE9A PDIA5 PDLIM3 PDZRN3 PELP1 PEPD PEX11A PEX11G PEX5L PGAP2 PGC PGS1 PHACTR2 PHF19 PHGDH PI16 PID1 PIEZO2 PIK3C2B PIP4K2A PIP5K1B PKIG PKNOX1 PKNOX2 PLAT PLCB1 PLCD1 PLCD4 PLCG2 PLCH2 PLEKHD1 PLIN1 PLXNA2 PLXNB3 PMEPA1 PNMT PNPLA7 POC1B PODXL POLD3 POMT2 POU4F1 POU5F1B PPARG PPFIA1 PPM1L PPP1R13L PPP1R1B PPP2R5C PRDM11 PRDM5 PRELP PRICKLE2 PRKACB PRKAG2 PRKAR2B PRKCH PRKD1 PRLR PRMT2IP PROK1 PROM1 PROSER2 PROX1 PRR16 PRR5 PRUNE2 PRXL2A PTDSS1 PTGES PTHLH PTK2B PTK7 PTPN14 PTPRB PTPRC PTPRE PTPRM PUM1 PUS7 PVALEF PXDN PYROXD2 QTGAL QTMAN RAB11FIP1 RAB11FIP2 RAB20 RAB27A RAB40C RADIL RALGAPA2 RAPGEF1 RAPGEF4 RARA RARRES1 RASEF RASGRP2 RASSF4 RASSF8 RBFOX3 RBM17 RBMS3 RBPJ RCAN2 RCSD1 RELL1 RERE RFTN1 RFX3 RGL3 RGMB RGN RGS12 RGS13 RGS8 RHBDL3 RHOBTB3 RHOH RIC8B RIOX2 RIPK4 RIPOR3 RLIG1 RLN3 RNF112 RNF144A RNF150 RORC RPAP3 RPH3AL RPL29 RPTOR RRAGD RRM2 RSPO1 RTKN RTP4 RUFY4 RUVBL1 RXFP1 S100A6 S100B S1PR5 SAMD12 SAMD14 SATB1 SBSPON SCARB1 SCHIP1 SCN7A SCOC SCRIB SDC1 SDC2 SDCCAG8 SDK1 SECISBP2 SECTM1 SELENOK SEMA4B SEMA6A SERPINF2 SF3B5 SFRP1 SGIP1 SGK1 SGMS2 SH2D4A SH3BP2 SH3BP4 SH3BP5 SHANK2 SHLD1 SHROOM2 SIDT1 SIPA1L1 SIX6 SKI SLA SLC10A2 SLC10A6 SLC11A2 SLC12A2 SLC12A7 SLC12A8 SLC14A1 SLC16A3 SLC17A7 SLC1A2 SLC1A3 SLC1A5 SLC22A11 SLC22A3 SLC24A1 SLC25A36 SLC2A9 SLC30A3 SLC35G2 SLC36A2 SLC37A3 SLC37A4 SLC38A10 SLC38A5 SLC39A13 SLC39A4 SLC39A8 SLC3A1 SLC3A2 SLC44A4 SLC5A10 SLC6A6 SLC7A1 SLCO3A1 SLIT3 SLITRK5 SMAD6 SMAD7 SMARCE1 SMCO4 SMG9 SMIM1 SMKR1 SMOC2 SMOX SMYD3 SNAPC3 SNCAIP SND1 SNTB1 SNTG2 SNX25 SOD3 SORT1 SOX5 SPATA18 SPEG SPIDR SPIRE1 SPON1 SPON2 SPRED2 SPSB1 SPTBN4 SRGAP3 SSBP3 SSTR3 ST3GAL1 ST3GAL4 STAG1 STARD3 STARD5 STARD8 STK10 STK3 STON1 STRADA STUM STX16 STXBP1 SYN3 SYNDIG1L SYNE2 SYNE3 SYNPO SYTL3 TACC1 TAMALIN TANC1 TANC2 TANK TBC1D1 TBC1D16 TBC1D7 TBCD TBL1X TBX1 TBX18 TBX2 TBX3 TBX4 TCAP TCF12 TCF15 TCF7L1 TDRP TEAD1 TENM3 TESC TFAM TFEB TFPI TFR2 TGM2 THADA THAP4 TIAM1 TIAM2 TIPARP TJP2 TKTL1 TLE3 TM2D3 TM6SF2 TMEM100 TMEM106C TMEM131L TMEM132B TMEM178A TMEM200B TMEM212 TMEM259 TMOD1 TNFAIP8 TNFRSF19 TNFRSF21 TNFRSF8 TNIK TNKS TNNT2 TNS1 TNS3 TOLLIP TOMM34 TOP6BL TOX2 TPD52 TPRG1 TRABD TRAPPC9 TRDMT1 TRIM29 TRIM8 TRIO TRIP6 TRPA1 TRPM4 TRPS1 TSNARE1 TSPAN18 TSPAN33 TSPAN4 TSPAN9 TTC19 TTC27 TTI1 TTLL11 TUBB2B TUBGCP3 TXNRD1 UBASH3B UBE3B UBE3C ULK1 UPF1 UPK3A USH2A USP2 USP54 UVRAG VASH2 VAV2 VAX2 VCAN VCL VGLL4 VPS13C VPS35L VPS51 VSIR VWA1 VWA5B1 VXN WARS1 WDR20 WEE1 WNK1 WNT3 WNT5A WT1 XXYLT1 XYLT1 ZBED2 ZBTB16 ZC3H12D ZC3H18 ZC3H3 ZCCHC2 ZCCHC24 ZCWPW1 ZEB2 ZFAT ZFHX3 ZFP42 ZFPM2 ZMIZ1 ZNF185 ZNF385B ZNF395 ZNF521 ZNF536 ZNF608 ZNF621 ZNF664 ZNF703 ZNF704 ZNF746 ZNF750 ZNFX1 ZNRF1 ZNRF3 ZRANB3

Column: 13148_2020_836_MOESM1_ESM.xlsx-Table_S3-Unnamed_11
Caption: eighteen men (n = 36 samples) with either moderate or high-grade prostate cancer (Fig. **1**)  Additional File 1. Supplementary Tables S1, S2, S3, S4, S5, S6
Genes (1419): A2M ABCA4 ABCA9 ABCB4 ABCC1 ABCC5 ABCC8 ABHD12 ABHD2 ABI3 ABL1 ABRACL ABTB3 ACBD6 ACSL1 ACTA2 ACTBL2 ACTC1 ACTG2 ACTN4 ACTRT2 ADAMTS12 ADAMTS6 ADAMTS9 ADCY3 ADCY8 ADD3 ADGRA1 ADGRA3 ADGRD1 ADGRL3 ADGRL4 ADH7 ADSS2 ADTRP AEN AFAP1 AFAP1L2 AFDN AGAP3 AGO2 AGPAT5 AHCYL1 AHDC1 AHI1 AHNAK2 AJAP1 AKAP1 AKAP6 AKR1C3 AKT3 ALDH1A2 ALDH1A3 ALG14 ALPL AMER2 AMOTL2 AMZ1 ANAPC11 ANAPC13 ANAPC7 ANGPT2 ANGPTL3 ANGPTL4 ANK1 ANK3 ANKAR ANKRD11 ANKRD17 ANKRD35 ANKRD44 ANKRD6 ANO2 ANPEP ANXA11 ANXA3 AOAH AOPEP AP2B1 AP2M1 AP5Z1 APBA2 APBB2 APCDD1L APOBEC4 APOL2 APOL6 AQP1 ARF4 ARHGAP12 ARHGAP17 ARHGAP18 ARHGAP22 ARHGAP24 ARHGAP26 ARHGAP42 ARHGAP6 ARHGDIA ARHGDIB ARHGEF10 ARHGEF10L ARHGEF17 ARHGEF3 ARHGEF37 ARHGEF7 ARID1B ARID3A ARID5B ARL4D ARL8B ARMC2 ARMC9 ARNT2 ARPP21 ARSB ARSG ASAP1 ASAP2 ASB13 ASPNAT ASPSCR1 ATG5 ATL2 ATOSA ATP11A ATP11C ATP1A1 ATP2A2 ATP2B1 ATP6V1B2 ATP6V1H ATP9B ATXN2 ATXN7 AUTS2 AXIN2 B3GALT4 BACE1 BACH2 BAG6 BANP BARX2 BATF BBX BCAR3 BCAS3 BCAS4 BCAT1 BCL11A BCL3 BCL6 BCOR BEST3 BHLHE40 BICD2 BLNK BMPR1B BOC BRD4 BRD9 BRI3 BRINP2 BTBD19 BTNL8 C10orf90 C12orf75 C1QL1 C1QTNF7 C1RL C1orf21 C20orf204 C20orf96 C22orf31 C2CD2 C2CD3 C2orf80 C4orf54 C6orf132 C8orf58 CABLES1 CACNA1D CACNA1H CADM2 CADPS CALD1 CALML5 CAMK2B CAMTA2 CAPN3 CARD11 CARM1 CASS4 CAST CASZ1 CBFA2T3 CBX4 CCAR1 CCDC102B CCDC171 CCDC182 CCDC190 CCDC57 CCDC85B CCDC88C CCHCR1 CCL8 CCN1 CCND2 CCNY CCR7 CCRL2 CD34 CD81 CD93 CDC14B CDC42EP1 CDC42EP3 CDH10 CDH12 CDH17 CDH2 CDH22 CDH23 CDH4 CDK14 CDKL1 CDKN2C CDKN3 CDYL CELF4 CENPP CEP126 CEP131 CEP250 CEP68 CEP78 CFAP69 CHCHD6 CHLSN CHP2 CHPT1 CHRM3 CHRNA1 CHST12 CHST4 CHSY1 CIRBP CITED2 CKAP4 CLCN4 CLCN6 CLEC11A CLEC3A CLMN CLPSL2 CMC2 CMIP CNN2 CNN3 CNNM3 CNOT1 COBLL1 COL12A1 COL13A1 COL18A1 COL1A1 COL4A2 COL5A1 COL6A3 COL8A2 COL9A2 COMMD7 CORO2B COX4I2 CPA2 CPA3 CPAMD8 CPLX1 CPZ CRAMP1 CRB2 CREBBP CRIM1 CRIPTO3 CRISPLD2 CRYBG3 CRYM CSF1 CSMD1 CSNK1D CSNK1G2 CSRNP3 CSRP2 CST7 CTBP1 CTBP2 CTIF CTNNA3 CTPS2 CTSB CTSC CTSH CTXND1 CUBN CUL3 CUX1 CXXC5 CYP1B1 CYP26B1 CYRIA CYRIB CYSTM1 CYTIP CYTL1 DAB1 DACT2 DACT3 DAGLA DCBLD2 DDAH1 DDX24 DDX39A DENND2B DENND3 DEPDC5 DEPTOR DERL1 DGCR2 DGLUCY DHODH DHRS7C DIDO1 DIO2 DIP2C DISC1 DLG2 DLGAP1 DLGAP2 DLGAP4 DLK1 DMAP1 DMBX1 DMD DMKN DNAAF5 DNAH10 DNAH5 DNAJA4 DNAJB6 DNAJC1 DNAJC11 DNAJC15 DNAJC5B DNMT3A DOCK9 DOK5 DOP1B DPYSL3 DRAM1 DRD2 DRG1 DST DTNBP1 DTX1 DUS2 DYRK1A EBF1 EBF3 ECT2 EDNRA EEF1AKMT2 EEF2K EEPD1 EFHC1 EGFLAM EGFR EGLN1 EGR3 EHBP1L1 EHD2 EIPR1 ELAVL1 ELAVL4 ELF1 ELFN1 ELK4 ELL ELP2 EMC1 EMILIN2 ENAM ENC1 ENGASE ENTPD1 ENTPD8 EOGT EPAS1 EPB41L1 EPB41L2 EPDR1 EPHA4 EPHA6 EPHB2 EPHB3 EPHB6 EPS8 ERCC6 EREG ERGIC1 ERICH1 ERLIN2 ERMARD ESD ESPNL ETS1 ETV6 EVA1C EVL EVX1 EVX2 EXOC3L4 EXOC6 EXTL3 EYA1 EYA4 F2 FABP6 FAM107A FAM107B FAM131A FAM163A FAM180A FAM181A FAM204A FAM222A FAP FAR2 FBLN2 FBN1 FBXL14 FBXL7 FBXO17 FBXO24 FBXO32 FCRL5 FEM1B FERMT3 FGF1 FGF13 FGF14 FGF20 FGFR2 FGGY FHAD1 FHIP2A FHIT FHL2 FIGNL2 FIS1 FLNB FLVCR2 FMN1 FMNL3 FNBP1 FNBP4 FOXC1 FOXF2 FOXN3 FOXP1 FOXP2 FOXQ1 FRMD4A FRMD4B FRMPD2 FRZB FSTL4 FTO FURIN FUS FUZ FYN FZD1 FZD4 GABRB3 GABRD GAK GALNT13 GALNT16 GALNT2 GALNT5 GALNT9 GANC GAREM2 GAST GATD3 GDPD2 GEM GFPT2 GFRAL GGACT GJB6 GLCCI1 GLCE GLI3 GLIS1 GLRX5 GLYATL2 GMDS GNA11 GNA12 GNAQ GNB1 GP9 GPATCH2L GPER1 GPNMB GPR107 GPR21 GPRC5C GRAMD2B GREB1 GRHL1 GRK2 GRK5 GRTP1 GSDME GSE1 H4C16 H6PD HABP4 HAUS7 HAVCR2 HDAC4 HDAC9 HDC HEATR5A HEYL HHIPL2 HIC1 HJV HLF HMGCLL1 HMHB1 HOMER2 HOPX HOXA7 HOXA9 HOXB3 HOXD10 HOXD9 HR HRH1 HSD11B1 HSD17B14 HSPA12A HTR1D HTR2B HYDIN ICAM5 IDO1 IFFO1 IFFO2 IFITM1 IFNGR2 IFT81 IGF1 IGF1R IGF2 IGF2R IGFBP2 IGFBP4 IGFBP7 IL12A IL16 IL1R1 IL1R2 IL1RAPL2 IL21R IL34 IL36R IL37 INHBA INPP4B INPP5A INSL3 INTS10 INTS11 INTS7 IQANK1 IQCE IQGAP2 IRF2 IRF2BP2 ISL1 ITIH2 ITPKA ITPR2 IVL JAKMIP2 JARID2 JCAD JCHAIN JRK KALRN KANK2 KANK4 KCNAB1 KCNAB2 KCNE4 KCNJ3 KCNJ6 KCNJ8 KCNJ9 KCNK3 KCNN1 KCNQ2 KCNQ5 KCNT1 KCNT2 KCTD10 KDM2B KDM4B KDM4C KIAA0513 KIAA0930 KIAA1217 KIF1A KIF1B KIF25 KIRREL1 KLF6 KLHL13 KLHL14 KLHL26 KLHL5 KMT2A KRT35 KRT36 KRT39 KRTAP13-4 KRTAP5-9 KSR1 LAMA1 LAMA4 LAMC1 LAP3 LASP1 LAT2 LATS1 LDAH LDLRAD4 LECT2 LETM2 LFNG LGALS3 LGI4 LGR6 LHFPL6 LHPP LIMK1 LIMS2 LIPC LMCD1 LMNTD1 LMO2 LMO4 LMO7 LONP2 LPAR5 LPP LRCH1 LRCH3 LRCOL1 LRFN5 LRIG3 LRMDA LRP1 LRP5 LRRC32 LRRC34 LRRFIP1 LRTM1 LSAMP LSP1 LYPD3 LZTFL1 LZTS2 MAB21L3 MAD1L1 MAML2 MAN1C1 MAP1B MAP1LC3A MAP3K7 MAP3K7CL MAP7D3 MAPK3 MAPK4 MARCHF6 MARK2 MAT2B MATN2 MB21D2 MBNL2 MBNL3 MBP MCF2L MCF2L2 MCPH1 MCTP1 MCTP2 MCU MECOM MED25 MEF2C MEF2D MEGF11 MEI1 MEIS2 MEOX1 MET MFGE8 MFHAS1 MGAT4C MGLL MGMT MGRN1 MIA3 MICAL2 MICALL1 MICALL2 MID1 MIDEAS MIDN MIER1 MINDY1 MINDY4 MISP MKNK2 MLLT1 MLLT11 MLPH MMEL1 MMP1 MMP11 MMP19 MN1 MNAT1 MOB2 MOB3A MOB3B MOCS1 MOK MPP3 MPPED1 MPRIP MRPL21 MRPS10 MRPS22 MRPS5 MRTFB MRTO4 MSI2 MSX2 MTHFD2L MTPN MTUS1 MUC17 MXRA7 MXRA8 MYDGF MYH9 MYL12A MYL6 MYO16 MYO18B MYO1E MYO5B MYOF N4BP1 N4BP3 NAB1 NACC2 NARS2 NAV1 NAV2 NBEA NCAM1 NCF2 NCOA1 NCOR2 NCS1 NDEL1 NDRG1 NEBL NEDD1 NEDD4L NEK6 NELL2 NEU2 NEURL3 NFASC NFATC4 NFKBIE NFXL1 NGEF NGFR NHEJ1 NHERF2 NID2 NINJ2 NKD2 NLN NMD3 NMT2 NMUR1 NOSTRIN NOTCH1 NOTCH3 NOVA1 NPAS3 NPFFR2 NPHP4 NPTX2 NR0B1 NR1D1 NR1I2 NR2F1 NR3C1 NR3C2 NRCAM NREP NRG1 NRG3 NRXN2 NSG1 NSMCE1 NSMCE2 NT5C3A NTF3 NTRK2 NTRK3 NUAK1 NUBPL NUP210 NXN OAF OARD1 OAZ1 OAZ2 OGN OLFM3 OMA1 OPTC OR10D3 OR8G1 OSBPL5 OSBPL9 OTUD3 OTUD7A P2RY10 P3H2 PABPN1L PACSIN2 PAG1 PALLD PAM PAPPA PAPPA2 PARD3B PARP3 PBX1 PCCA PCDH7 PCDHAC2 PCSK6 PCSK7 PDE1C PDE3B PDGFRA PDHA1 PDLIM4 PDLIM7 PDXK PDZD2 PDZRN3 PELI2 PEMT PFN1 PGS1 PHF2 PHLDB1 PHLDB3 PIEZO2 PIK3AP1 PITPNC1 PITX1 PITX2 PIWIL4 PKDCC PKIB PKIG PKN1 PLAAT2 PLAC9 PLAT PLCB3 PLCL1 PLEC PLEKHA7 PLEKHG3 PLEKHG4B PLEKHG5 PLK3 PLS1 PLSCR4 PLXDC1 PLXNA1 PLXNB2 PLXND1 PMEPA1 POFUT3 POFUT4 POLR1A POLR2L POP4 POPDC2 POR POT1 POU5F1B PPFIA1 PPFIBP2 PPM1A PPM1H PPP1CC PPP1R12B PPP1R18 PPP1R37 PPP2R1A PPP2R3A PPP2R5C PPP5C PPTC7 PRDM1 PRDM16 PRDM5 PRDM8 PREX1 PRKAG2 PRKAR1A PRKAR1B PRKCB PRKCE PRKCZ PRKX PRL PRLR PROSER2 PROX1 PRPF4 PRPSAP2 PRR5L PRRX1 PSME3IP1 PSMG3 PTCH1 PTGR3 PTK2 PTPRD PTPRE PTPRK PTPRS PURA PVR PXDC1 PXDN R3HDML RAB5C RABL6 RAD51B RADIL RALGAPA2 RALGPS1 RAP1GAP2 RAP2A RAPGEF2 RASA3 RBFOX1 RBM15 RBM19 RBM33 RBM47 RBMS1 RBPJ RBPMS RBPMS2 RC3H2 RCAN1 RCVRN RD3 RDH5 REEP1 REPIN1 RERE RERG RETREG1 RFPL4B RFTN1 RFX8 RGL1 RGS12 RGS4 RGS7BP RHOD RHOU RIMS1 RMI2 RNASET2 RND3 RNF213 RNF216 RNF217 ROBO2 ROBO4 ROR2 RORA RPL29 RPL37A RPTOR RRAS2 RSAD2 RTKN2 RTN4 RUNX3 RUSC2 RUVBL1 RXFP2 RXRA S100B SAMD12 SAMD4A SARDH SARNP SASH1 SBF2 SBNO2 SCAP SCARB1 SCHIP1 SCN9A SCO1 SDC2 SDCBP2 SDK1 SDK2 SEC11A SEC14L1 SEC24D SEC61G SEL1L2 SELE SEMA5A SEMA6A SEMA7A SENP5 SEPTIN11 SEPTIN6 SEPTIN9 SERPINA12 SERPINH1 SFRP1 SGK1 SGMS1 SH2B3 SH3BGRL3 SH3BP4 SH3BP5 SH3KBP1 SH3RF1 SH3RF3 SH3TC1 SHANK2 SHH SHISAL1 SHISAL2A SHOC2 SHROOM3 SIK1 SIK3 SIL1 SIPA1L1 SIRAL2 SIX1 SIX2 SKI SLA SLC12A7 SLC12A8 SLC13A4 SLC14A2 SLC15A3 SLC16A12 SLC17A2 SLC1A2 SLC1A4 SLC1A7 SLC22A11 SLC22A23 SLC23A2 SLC25A18 SLC25A25 SLC26A7 SLC29A1 SLC2A1 SLC35F4 SLC38A1 SLC40A1 SLC45A4 SLC4A2 SLC51B SLC68A1 SLC6A11 SLC6A19 SLC6A3 SLC7A1 SLC8A1 SLC8A3 SLC9A3 SLC9C1 SLC9D1 SLCO2A1 SLCO3A1 SLCO4A1 SLIT3 SLTM SLX4IP SLX9 SMAD1 SMAD3 SMARCA2 SMARCD1 SMC6 SMCO2 SMIM2 SMOC2 SMTN SMURF1 SNAP47 SNTA1 SNX18 SOCS2 SORBS1 SORCS2 SORL1 SPATA21 SPATS2L SPDYC SPECC1 SPIDR SPINK6 SPMIP3 SPON2 SPOP SPOPL SPP1 SPSB1 SPTBN1 SQLE SRP68 SRRM5 SRSF5 SSBP3 SSC5D SSU72L6 ST18 ST3GAL3 ST6GAL1 ST8SIA5 STAMBP STAMBPL1 STARD13 STAU2 STING1 STK10 STK24 STK3 STK32B STK32C STK38L STK40 STOX2 STRN4 STX1B STX2 STX7 STXBP6 SUB1 SULT1B1 SULT1E1 SUMF1 SUN1 SUSD1 SUSD2 SUSD6 SVEP1 SVIL SWAP70 SYDE2 SYNC SYNE1 SYNE2 SYNJ2 SYNPO2 SYT6 SYT9 TACC1 TACC2 TACSTD2 TADA2B TAF4 TAFA2 TAGLN TANK TARS2 TAS2R19 TAT TBC1D1 TBC1D14 TBC1D22A TBC1D2B TBC1D5 TBX5 TCAF1 TCEAL4 TCF4 TCF7L2 TCOF1 TCTN1 TDO2 TEAD1 TEAD3 TEAD4 TEK TENM3 TENM4 TES TEX44 TFDP1 TG TGFB2 TGM2 TGM3 TGOLN2 THAP10 TIAM1 TIAM2 TJAP1 TLCD5 TLE1 TM4SF4 TMCC2 TMCC3 TMEM101 TMEM108 TMEM131 TMEM132E TMEM134 TMEM204 TMEM244 TMEM44 TMEM51 TMEM63A TMEM87B TMPRSS11A TMSB4X TNC TNFAIP3 TNFRSF18 TNFRSF1A TNFRSF8 TNFSF15 TNFSF4 TNNT3 TNRC6B TNS1 TNS3 TNXB TOB1 TOX2 TP53AIP1 TP53TG5 TPM1 TPM4 TPRG1 TRABD2B TRAF1 TRAF3IP2 TRAF3IP3 TRAK2 TRAM2 TRAPPC10 TREM1 TRIM2 TRIM29 TRIM47 TRIM62 TRIM71 TRIO TRIQK TRPM8 TSC2 TSHZ2 TSKU TSPAN17 TSTD1 TTC28 TTC7B TTF2 TTI1 TXNRD1 UACA UBAC2 UBE2H UBE2QL1 UBR4 UBXN11 UBXN4 UEVLD UGT2A1 UPB1 UPP1 UQCC4 URI1 USP10 USP25 USP3 USP36 USP43 USP6NL USP7 UST UTRN UXS1 VAC14 VAMP5 VAT1L VAV2 VGLL4 VIPR2 VKORC1 VMA21 VOPP1 VPS37B VPS37C VSTM4 VWA5A VWA5B1 VWDE WARS1 WBP1L WDR1 WDR27 WDR37 WDR64 WDR81 WDR93 WIPF1 WIPI2 WLS WNK1 WNK2 WNK3 WSB2 WWP2 WWTR1 XDH XRCC3 XXYLT1 XYLT1 YBEY YEATS2 YES1 YJEFN3 YPEL5 ZBTB16 ZBTB38 ZBTB7C ZC2HC1C ZC3H12C ZC3H14 ZC3H3 ZCCHC14 ZDHHC14 ZDHHC17 ZDHHC18 ZDHHC7 ZEB1 ZFP92 ZHX1 ZHX2 ZMIZ1 ZNF217 ZNF341 ZNF365 ZNF366 ZNF385B ZNF396 ZNF438 ZNF45 ZNF516 ZNF536 ZNF608 ZNF697 ZNF703 ZNF704 ZNF740 ZNF827 ZPLD1 ZZEF1
